Gene lists read by software from the paper's tables and supplementary files (Rummagene). Names were converted to human gene symbols, whatever the organism studied; row order is not kept.

Genes (5): C2, C3, C4A, C5, C6
Column: pone.0307468.s001.pdf-10-Component

Paper: PMC11259308
